Gene lists read by software from the paper's tables and supplementary files (Rummagene). Names were converted to human gene symbols, whatever the organism studied; row order is not kept.

Genes (258): MAN1C1, JMJD7-PLA2G4B, CHEK1, CDC6, UHRF1, S100A4, AASS, CENPF, KIF23, PKMYT1, FLT4, DEPDC1B, CLSPN, CD59, ING2, H1-4, DUT, SPC24, HMOX1, CDKN2A, KANTR, AFF3, IL1B, ZNF595, CDCA3, ADRB2, TPX2, TOP2A, ZFP41, CDC45, E2F2, NCAPG, ZNF816, FMN1, NCAPH, RAB26, IVNS1ABP, MKI67, LRRC32, PLK1, ZNF296, PDE4C, CENPN, GAL3ST4, CDK1, BCL3, INTS6, SPATS2L, RIMKLB, MCM4, ASF1B, NUSAP1, LGMN, ETV7, H2AC6, TK1, RGS16, ACOT7, ZNF420, NPDC1, ECT2, IL12RB2, CDCA8, PGBD2, MELK, CCNB2, WHAMM, BUB1, ZWINT, NUAK2, UBE2C, PPP1R10, BRD2, PF4, AURKB, FURIN, AK5, NOG, FBXO5, RGCC, SEC14L2, ZNF577, CEACAM4, KIT, TLR5, CDCA2, LGALS3, ZNF304, TYMS, CDCA5, HEXIM1, NR4A1, DHRS3, ZNF485, GCNT4, CCR7, SUSD4, ZNF331, SEMA3G, PRAG1, CCNYL1, CCNF, TXN, ZNF347, CCNE1, APBA2, IL32, CDC20, FCRL2, GSTM3, H1-2, ZNF84, TNF, TGIF1, TRIB1, IGF1R, GIMAP1, TXK, HJURP, IQCN, PCLAF, STIL, EXO1, NEIL3, DLGAP5, SLCO4A1, LGALS1, GINS2, EPSTI1, MT2A, CDT1, GTSE1, SEMA4C, ZNF559, SLC10A1, ZNF550, GIMAP8, RRM2, STMN1, ZNF10, CST7, MYL6B, PRSS12, PLK2, KHDC1, MARCKSL1, KIFC1, MYBL2, GLI1, IER5, SERTAD1, KNL1, RAD51AP1, CLU, KIF20A, MTFR2, KIF2C, TOB2, CENPU, TTK, PYGM, CXCR3, TCF7, DEGS2, CCNA2, BIRC5, HSPA2, NUF2, LAYN, HPCAL4, ORC1, PTTG1, FCRL1, GNA15, KIF18B, CDKN3, IFI35, COX8A, ZNF439, ZNF563, TNFRSF9, HMGB3, UBE2S, SHCBP1, IFI44, EPHA1, PMAIP1, TAGAP, MT1E, NR4A2, HPGD, CAVIN2, LYSMD2, IFI6, UBALD2, ZBTB32, SKIL, CHAF1A, CKAP2L, ZNF449, IFITM3, ERRFI1, RNF175, CENPE, ARHGAP32, ZNF844, KIF11, H4C9, JPT1, ZNF566, S100A9, CENPW, TNFRSF18, SPAG5, RAD51, TAF1A, RBMS3, DUSP2, NR4A3, DYNC2I2, SNX32, PLSCR1, FEN1, MCM2, SPARC, PRR11, NME1, H4C3, MPIG6B, NRIP1, HIC2, ESPL1, PAQR8, TMEM176B, H3C8, C12orf42, EDAR, CENPM, CD70, TROAP, TCTN1, OTOF, CDC14B, TNFRSF10D, ENTPD1, CDCA4, ANLN, RASGEF1B, GTF3C6, ID3, GSTO2, RNF144A, DBNDD1, EGR1, LY6E, HMMR, ERF, RECQL4
Column: pnas.2111315118.sd02.xls-STCT-Dataset_S2_-_Severe_COVID19_signature_SCTS_genes_with_their_average_Severe_COVID19_HD_fold_change_and_p-values_in_Tregs_n_300

Paper: PMC8449354
